Paper: PMC9372165
Source: Rummagene, which extracts columns of genes from supplementary tables. Genes are given as human symbols even where the study used another organism, and not in the table's order.

Column: 41598_2022_17857_MOESM4_ESM.xlsx-PMID30181541-Marker
Caption: Heatmap function to plot the distribution of differential genes in different cell types (Fig. **2**)  Supplementary Table 2
Genes (49): FAP, KRT8, COL3A1, CD8B, KIT, CD79B, KRT19, CDH5, ITGA6, COL5A1, KRT5, COL6A3, CD2, GABRP, MME, KRT14, VWF, CD3D, BLNK, EPCAM, CD163, CSF1R, ACTA2, GATA3, KRT17, TP63, CD14, FBLN1, FOXA1, KRT18, PECAM1, COL6A1, CD24, CD3E, CD79A, CD3G, LUM, COL1A2, COL6A2, MS4A1, CD68, TAGLN, CDH1, COL1A1, MUC1, CD8A, SELE, EGFR, PTPRC

Column: 41598_2022_17857_MOESM8_ESM.xlsx-survival_gene_0_05-symbol
Caption: to be in connection with prognosis of breast cancer (P < 0.05, Supplementary Table **6**)  Supplementary Table 6
Genes (24): VWF, CALCRL, ECM2, ECSCR, ACVRL1, RECK, CD93, LDB2, SVEP1, RASGRF2, BCL6B, PTPRB, MYCT1, NPR1, ESAM, GPX3, DLL4, CLEC14A, EPAS1, ARHGEF15, CD36, ABCC9, PCDH12, SLIT3

Column: 41598_2022_17857_MOESM6_ESM.xlsx-Table_S1_网络拓扑分析-name
Caption: between immune cells was constructed and visualized by Cytoscape 3.7.2 (Fig. 3B, Supplementary Table **4**)  Supplementary Table 4
Genes (234): CD83, CCL21, TIMP1, DLL4, FLT1, PTTG1, ZEB1, ITGAL, LYZ, USF1, FGF1, ABL1, IRF7, MYC, TNFRSF9, FLT4, MKI67, ETS1, CFB, HDGF, JAG1, ALOX5AP, HBEGF, UHRF1, FABP5, NFATC1, ESR2, CD79A, IFNG, CSF1R, FAS, HDAC2, IRF1, TFDP1, PVR, KRT14, PTN, CD74, CD4, CD33, BCL6, NAMPT, BMP7, HOXB7, S100A9, TNFSF10, CREB5, PAX3, KDR, SELL, DNMT1, FCGR2B, CXCL10, CCL19, APP, MIF, PDGFA, BHLHE40, CTCF, JUN, HLA-DPB1, TFF3, ITGAM, FGFR1, TNFRSF11B, TFAP2A, TNFSF13B, EZH2, CIITA, SNAI1, TGFBR3, CD14, TWIST1, ERG, PARP1, C3, CCL5, PRDM1, IGF1R, TNFRSF10B, TGFB2, RELB, LTB, KLF5, NCOR1, LILRB2, CCR7, CD58, RFX1, YY1, CCL20, CAPNS1, RUNX1, VEGFA, CD6, RELA, CX3CL1, CXCL12, BATF3, NFKBIA, ZNF24, MET, STAT1, SPI1, NFATC2, ENG, HLA-F, ICAM1, KIT, YBX1, SPP1, FGF7, CEACAM1, IGF2, HIVEP2, HLA-DRB1, NFKB1, E2F1, PAX5, TP53, FOXP3, TFF1, RFXAP, FOXM1, EPAS1, CD19, WT1, SP1, CD28, TFRC, CTLA4, REL, OGN, CD86, TNF, NKX3-1, RFXANK, LILRB1, SP4, ANGPT2, TRERF1, ANTXR1, NFKB2, CTSB, LILRB4, EPO, NRF1, VEGFB, TNFRSF1B, SNAI2, RB1, RFX5, KLF2, CD36, WNT5A, CCL4, BRCA1, AREG, HIF1A, ETS2, CCR1, AXL, CD99, IFI16, CXCR4, LEF1, HDAC1, SELE, EP300, ATM, HDAC4, TGFB3, MS4A1, RBMX, CD80, PCNA, KRT17, PTGER4, FOXO4, TWIST2, MYCN, KLRK1, PROS1, PGF, SIRT1, SPN, HLA-C, NOTCH1, CREB1, CD8A, IGF1, PML, TNFSF14, FCGR1A, CD40, CD34, TP63, AR, FOXF2, ATF3, ROR1, EGR1, VHL, CEBPA, IL2RA, HGF, CD22, HTATIP2, TRAF6, BIRC3, KLF4, XBP1, PDGFC, CEBPD, EREG, CEACAM5, HIPK2, RUNX3, CD44, FOXO3, CCL3, STAT3, CCL22, CSF1, CXADR, ATF4, PDGFRA, MTA1, MME, CD69, MSC, NFIL3, ESR1, PDGFRB

Column: 41598_2022_17857_MOESM7_ESM.xlsx-univ_Cox_sort_p-gene
Caption: in the blue module, and 130 genes with significant regression differences with P < 0.0**5**  Supplementary Table 5
Genes (129): TNXB, CD93, PREX2, S1PR1, TIE1, BHMT2, CAV1, PTPRB, LDB2, TGFBR2, RUNX1T1, ACVRL1, ADH1B, ABCA6, ECSCR, TSPAN7, ABCC9, SYNPO, CCL14, RECK, ZCCHC24, PCDH12, AOC3, TEK, MSRB3, INMT, DIPK2B, MFAP4, PLAC9, SORBS1, AFAP1L1, EBF1, SVEP1, CDH5, KCTD12, FLT4, MEF2C, PHLDB1, HSPA12B, EPAS1, THSD1, EDNRB, MCTP1, CALCRL, ADAM33, FHL1, CNRIP1, LRRC2, SCARF1, DPT, ABI3BP, CAV2, G0S2, CD34, AQP1, MMRN2, FABP4, LAMA2, SLIT2, KDR, JAM3, ITIH5, NPR1, AKAP12, MAP1LC3C, DLL4, ARHGEF15, ABCA8, HSD17B13, PDE2A, SLIT3, TNS1, SHE, RBMS3, LRRN4CL, PLSCR4, GPX3, ABCA9, LRRC70, RASGRF2, COL14A1, GIPC2, GALNT15, CPED1, SPRY1, PROS1, HSPB6, SLC16A7, PDK4, RHOJ, ABCA10, IGF1, CLDN5, CLEC14A, ROBO4, ENPP2, ERG, CD36, MMRN1, PPARG, ECM2, GSN, TSHZ2, ZEB2, ANK2, STARD8, VWF, GPR146, FOXO1, C7, DDR2, NOTCH4, TBX15, LIMS2, PECAM1, ADCY4, JAM2, GNG2, GNG11, TMEM37, SHROOM4, LEPR, EMCN, MYCT1, ESAM, CXCL12, LHFPL6, ELK3, BCL6B

Column: 41598_2022_17857_MOESM5_ESM.xlsx-result_ligandreceptor-gene_a
Caption: by the cellphoneDB software. In the output of the ligand receptor results (Supplementary Table **3**)  Supplementary Table 3
Genes (128): C3, PLXNB2, PVR, SEMA3E, TGFB2, PDCD1, MIF, CEACAM6, CXCL12, CCL21, CD46, NRP1, CD6, TFF1, CEACAM1, TNFRSF17, PDGFA, CD47, GRN, CTLA4, CSF1, MERTK, TNFRSF10B, CX3CR1, TNFRSF1B, ESAM, PLXNB1, PODXL, HLA-DPB1, SELP, FLT4, EPO, SEMA4A, LILRA4, VEGFA, LGALS9, WNT2, ALOX5, MDK, CD99, SPN, CXCL10, LTBR, CSF1R, FZD6, CD74, CXCR6, CCL3, FGFR1, FAM3C, JAM2, C5AR1, CRTAM, CEACAM5, SELE, CD52, NOTCH4, FGF7, CD8A, CD44, SPP1, CXCL13, CD72, PROS1, DSC2, LAIR1, CCR7, CD2, COPA, HGF, IGF1, DSG1, ADORA3, TNFSF10, TIMP1, CCL3L3, TFRC, CCL4, TNFSF14, HLA-E, CD28, CCL3L1, BMP7, DSG2, TNFSF15, FGF5, TNFRSF1A, KIT, PDGFRA, JAG1, HLA-F, TGFB3, FGF1, FGFR2, NOTCH1, IGF2, GPR37L1, CCRL2, FLT1, CCL5, EREG, MET, WNT5A, CXADR, AXL, HLA-DRB1, ANXA1, HLA-C, JAM3, SELL, CADM1, NAMPT, TNFSF13, SIRPA, FPR3, PTN, PDGFRB, CD40, PTPRC, ANGPT2, TNF, LRP6, TNFRSF11B, CXCR3, NOTCH2, ERBB4, NRP2, ICAM1

Column: 41598_2022_17857_MOESM5_ESM.xlsx-result_ligandreceptor-gene_b
Caption: by the cellphoneDB software. In the output of the ligand receptor results (Supplementary Table **3**)  Supplementary Table 3
Genes (133): CD47, MRC1, SEMA4D, IL15RA, ICOS, ERBB4, LTBR, IL13RA2, HEBP1, JAG1, CEACAM1, ITGAL, FPR1, SEMA3C, TNFRSF1A, CXCL16, ANTXR1, PTPRK, OGN, SIGLEC1, CD80, MRC2, SIRPA, JAM3, MET, HGF, TGFBR3, COLEC12, DAG1, TNFRSF10D, TNFRSF17, CCR7, FGF7, SELE, FGFR1, SIRPG, WNT5A, SLC1A5, GRN, FCRL4, CD34, PSAP, CLEC2D, SIGLEC10, FPR3, C3AR1, CXCR3, GLG1, VEGFB, KDR, CX3CL1, CEACAM5, TNFRSF14, PDGFRA, CD96, PDGFD, PILRA, HBEGF, ROR2, CKLF, SELPLG, JAG2, TNFSF13B, AXL, TEK, EPHB4, LTB, SORL1, KITLG, IGF1R, DLL4, COPA, CXCR4, BST2, AREG, MIF, CD86, PTN, TNFRSF25, SPN, FGFR2, PTGER4, PTPRS, RPS19, NOTCH2, HAVCR2, ESAM, CCL19, CCR1, NOTCH1, CD22, TIGIT, PGF, SORT1, ALCAM, CEACAM6, LILRB1, DSC3, CCR8, CD58, CCL20, FZD4, TNFRSF6B, DSC2, GAS6, SELL, ENTPD1, SLAMF1, FLT1, TNFSF10, PLXND1, LILRB2, NOTCH4, CD83, FAS, ALOX5AP, LRP1, APP, FAM3C, LILRB4, TNFRSF1B, DSG2, FGF5, ROR1, CD44, FLT4, PDGFC, VEGFA, P2RY6, KLRK1, CSF1, CADM1, CXCR5
